Paper: PMC10959651
Source: Rummagene, which extracts columns of genes from supplementary tables. Genes are given as human symbols even where the study used another organism, and not in the table's order.

Column: mmc1.docx-0-ABL1
Genes (25): ADGRA2, ARID1A, BCL2, BRIP1, CDC42, CEBPA, CTNNB1, EPHA3, ETV5, FANCM, FGFR4, IGF1R, KAT6A, KMT2A, MAML1, NF1, NTRK3, PHF6, PRPF40B, RAD52, RUNX1T1, SMARCA4, STAT4, TOP1, XBP1

Column: mmc1.docx-0-ABL2
Genes (24): ARID1B, BCL2A1, BTG1, CDC73, CHD1, CUL4A, EPHA5, ETV6, FAT3, FLT1, GRIN2A, IGF2R, KDM5A, MAP2K1, NF2, NUP93, PHLPP2, PRSS8, RAD54L, SEMA3A, SMARCB1, STK11, TP53, XPO1

Column: mmc1.docx-0-ACVR1B
Genes (25): ARID2, BCL2L1, BTK, CDH1, CHD2, CUL4B, EPHA6, EWSR1, FBXW7, FLT3, GSK3B, IKBKE, KDM5C, KMT2C, MAP2K2, NFE2L2, PAK3, PIK3C3, PTCH1, RAF1, SEMA3E, SMARCD1, SUFU, TRAF7, XRCC3

Column: mmc1.docx-0-AKT1
Genes (24): ASXL1, BCL2L2, CDH2, CHD4, CYLD, EPHA7, EYA2, FGF10, FLT4, GUCY1A2, IKZF1, KDM6A, MAP2K4, MPL, NFKBIA, PAK5, PIK3CA, PTCH2, RARA, SETBP1, SMO, SYK, TRRAP, ZNF217

Column: mmc1.docx-0-AKT2
Genes (24): ATM, BCL6, CDH20, CHEK1, CYP17A1, EPHB1, EZH2, FGF12, FOXA1, H3-3A, IL7R, KDR, MAP3K1, MRE11, NKX2-1, PALB2, PIK3CG, PTEN, RB1, SETD2, SOCS1, TBX22, TSC1, ZNF703

Column: mmc1.docx-0-AKT3
Genes (25): AMER1, ATR, BCOR, CARD11, CDH5, CHEK2, DAXX, EPHB4, FGF14, FOXL2, HGF, INHBA, KEAP1, MAP3K13, MSH2, NKX3-1, PARP1, PIK3R1, PTPN11, REL, SF3A1, SOX10, TBX3, TSC2, ZRSR2

Column: mmc1.docx-0-ALK
Genes (24): ATRX, BCORL1, CASP8, CDK12, CHUK, DDR2, EPHB6, FGF19, FUBP1, H3C2, INPP4B, KIT, MCL1, MSH6, NOTCH1, PARP2, PIK3R2, PTPRD, RET, SF3B1, SOX2, TENT5C, TERT, TSHR

Column: mmc1.docx-0-ALOX12B
Genes (23): AURKA, BCR, CBFB, CDK4, CIC, DIS3, ERBB2, FANCA, FGF23, GATA1, HLA-A, INSR, KLF4, MDM2, MTOR, NOTCH2, PARP3, PKHD1, RICTOR, SOX9, SRSF7, TET2, U2AF1

Column: mmc1.docx-0-APC
Genes (24): AURKB, BLM, CBL, CDK6, CRBN, DNMT1, ERBB3, FANCC, FGF3, GATA2, HNF1A, IRF4, KLHL6, MDM4, MUTYH, NOTCH3, PARP4, PLCG1, RAC1, RNF43, SH2B3, SPEN, TGFBR2, U2AF2

Column: mmc1.docx-0-APCDD1
Genes (24): AXIN1, BRAF, CCND1, CDK8, CREBBP, DNMT3A, ERBB4, FANCD2, FGF4, GATA3, HOXA3, IRS2, KMT2A, MED12, MYC, NOTCH4, PAX5, PMS2, RAC2, ROBO1, SKP2, SPOP, TIPARP, USP9X

Column: mmc1.docx-0-APOBEC3A
Genes (24): AXL, BRCA1, CCND2, CDKN1B, CRKL, DOCK2, ERCC2, FANCE, FGF6, GID4, HRAS, ITK, KRAS, MEF2B, MYCL, NPM1, PBRM1, PNRC1, RAD50, ROBO2, SLIT2, SRC, TMPRSS2, VHL

Column: mmc1.docx-0-APOBEC3B
Genes (24): B2M, BRCA2, CCND3, CDKN2A, CRLF2, DOT1L, ERG, FANCF, FGF7, GNA11, HSP90AA1, JAK1, LMO1, MEN1, MYCN, NRAS, NSD3, PDGFRA, PPP2R1A, RAD51, ROS1, SMAD2, SRSF1, TNFAIP3

Column: mmc1.docx-0-AR
Genes (24): BACH1, BRD2, CCN6, CCNE1, CDKN2B, CSF1R, EGFR, ESR1, FANCG, FGFR1, GNA13, IDH1, JAK2, LRP1B, MET, MYD88, NSD1, PDGFRB, PRDM1, RAD51B, RPA1, SMAD3, SRSF2, TNFRSF14

Column: mmc1.docx-0-ARAF
Genes (24): BAP1, BRD3, CD79A, CDKN2C, CTCF, ELMO1, ETV1, FANCI, FGFR2, GNAQ, IDH2, JAK3, LRP6, MITF, NCOA3, NTRK1, PDK1, PRKAR1A, RAD51C, RPTOR, SMAD4, STAG2, TNKS, WT1

Column: mmc1.docx-0-ARFRP1
Genes (24): BARD1, BRD4, CD79B, CDX2, CTNNA1, EP300, ETV4, FANCL, FGFR3, GNAS, IGF1, JUN, LTK, MLH1, NCOR1, NTRK2, PGR, PRKDC, RAD51D, RUNX1, SMARCA1, STAT3, TNKS2, WWP1
